Source: Rummagene, which extracts columns of genes from supplementary tables. Genes are given as human symbols even where the study used another organism, and not in the table's order.

Genes (21): RBM39, PFKFB3, CCL5, SNED1, MUC1, PLK2, PNPLA4, WTAP, PDK2, INHBA, PHLDA2, MT1G, BASP1, PPP1R3C, LTF, DHCR24, CASP3, NINJ1, GYPC, SRSF7, CXCL1
Column: medi-102-e35985.nxml--Gene_name
Caption: tubules, glomerulus and blood samples of DN patients and controls were obtained, of which, 1**8**  Shared DGEs in renal tubules, glomerulus and blood samples of DN patients and controlsCASP3DHCR24CXCL1GYPCINHBALTFMT1GMUC1NINJ1PFKFB3PPP1R3CCCL5SRSF7PHLDA2RBM39WTAPBASP1PLK2PDK2PNPLA4SNED1

Genes (18): CREB3L4, TASOR, EEA1, PREPL, ZC3H4, MRPL24, GRSF1, ZC2HC1A, DMXL1, THAP8, GTF2H1, SLF2, MRPL51, NBR1, CNOT10, ARFIP1, MCTS1, ZNF224
Column: medi-102-e35985.nxml--Gene_name_1

Paper: PMC10659630
